Paper: PMC4357716
Source: Rummagene, which extracts columns of genes from supplementary tables. Genes are given as human symbols even where the study used another organism, and not in the table's order.

Column: gkv115.nxml--Gene_name
Caption: Among the 3**2**  Differentially expressed mRNA putative target of miR-181a-1_3pADAMTS13CA12CPT1AFAM186BHUWE1LDLRAD2MEF2BNB-MEF2BMGMTMID1PRELPRGPD1RGPD5SCFD2SHANK2
Genes (14): ADAMTS13, BORCS8-MEF2B, CA12, CPT1A, FAM186B, HUWE1, LDLRAD2, MGMT, MID1, PRELP, RGPD1, RGPD5, SCFD2, SHANK2

Column: supp_gkv115_nar-03472-z-2014-File010.xlsx-Sheet1-Ensembl_Gene_ID
Caption: SUPPLEMENTARY DATA
Genes (29): ABHD6, CDCA8, CERS6, COL10A1, DIPK1B, ELF1, ERLN, GTF3C6, H3C4, KIAA1549, KIAA1614, LIPT2, NDOR1, NDUFB11, NUDT16, PJA2, RAB9A, RASSF2, RNF11, SBNO1, SLC34A3, SRGAP2B, SYDE2, THNSL1, WDR5, WDR89, ZBTB22, ZBTB7A, ZNF512B

Column: supp_gkv115_nar-03472-z-2014-File010.xlsx-Sheet1-Associated_Gene_Name
Caption: SUPPLEMENTARY DATA
Genes (30): ABHD6, CDCA8, CERS6, COL10A1, DIPK1B, DNAJC7, ELF1, ERLN, GTF3C6, H3C4, KIAA1549, KIAA1614, LIPT2, NDOR1, NDUFB11, NUDT16, PJA2, RAB9A, RASSF2, RNF11, SBNO1, SLC34A3, SRGAP2B, SYDE2, THNSL1, WDR5, WDR89, ZBTB22, ZBTB7A, ZNF512B
